Paper: PMC11177172
Source: Rummagene, which extracts columns of genes from supplementary tables. Genes are given as human symbols even where the study used another organism, and not in the table's order.

Column: ol-28-02-14492.nxml-Table_II-Gene_symbol
Genes (23): RPS9, RPL31, RPS29, RPL7A, RPL24, RPS15A, RPS15, PTBP1, EIF3F, RPL27A, RPL18A, EIF1AX, RPL11, RPS10, RPL13, RPL10, RPS25, RPL14, RPS12, RRAS2, RPL23A, RPL34, RPL23
